Paper: PMC7112488
Gene lists read by software from the paper's tables and supplementary files (Rummagene). Names were converted to human gene symbols, whatever the organism studied; row order is not kept.

Column: main.nxml--Cytokine
Caption: did not generally alter the baseline production of cytokines and chemokines by non-stimulated cells (**Table 2**)  Effects of a marine-sourced fucoidan solution (MFS) on the production of cytokines by human bronchial epithelial cells.Human bronchial epithelial cells were incubated for 1 h in the presence of a Marine-sourced fucoidan solution (MFS) or sodium chloride 0.9% (control) before being stimulated with Poly (I:C) (10 μg·mL−1) for 24 h. The concentrations of the cytokines are expressed in pg/106 cells. The data correspond to the mean ± SEM for the number (n) of independent experiments indicated. nd: not determinedIL-1αIL-1βTNF-αIL-6IL-12/IL-23CCL2CCL5CCL20CCL22CXCL1CXCL5CXCL8
Genes (8): CCL22, CCL20, IL6, CCL2, CXCL1, CCL5, CXCL8, CXCL5
